Gene lists read by software from the paper's tables and supplementary files (Rummagene). Names were converted to human gene symbols, whatever the organism studied; row order is not kept.

Genes (5): EGFR, MAPK10, MAPK8, MAPK9, MGMT
Column: fonc-10-600762.nxml--Variables
Caption: and MGMT promoter methylation status. While it was negatively related to EGFR mRNA levels (**Table 2**)  Relationship between MLK3 mRNA expression and clinicopathologic variables of patients with gliomasIDH1p/19q codeletionMGMT promoterEGFRMAPK8MAPK9MAPK10

Paper: PMC7937953
